Paper: PMC6176894
Gene lists read by software from the paper's tables and supplementary files (Rummagene). Names were converted to human gene symbols, whatever the organism studied; row order is not kept.

Column: izy119.nxml--Gene
Caption: the remaining panel demonstrated nonsignificance on all markers in cases versus controls except TUBB6 (**Table 5**)  Table of Median Methylation in Genes to be ValidatedGNG7KIF5CPIK3R5TUBB6ZNF583
Genes (5): GNG7, KIF5C, PIK3R5, TUBB6, ZNF583
